Paper: PMC11718263 (part 1 of 2)
Source: Rummagene, which extracts columns of genes from supplementary tables. Genes are given as human symbols even where the study used another organism, and not in the table's order.

Column: 41467_2025_55851_MOESM3_ESM.xlsx-Supplementary_Data_1-Ensembl_ID
Genes (296): MRM1 RIOK3 RRS1 RPL6 WDR12 RPS9 CMSS1 NOP53 FSAF1 RPS3 DDX54 RPL38 NOL12 RPS27 EXOSC10 NOB1 DDX10 NUCLEOLIN RPS20 SRFBP1 RSL1D1 WDR43 MRM3 WDR74 ERI1 UTP25 BUD23 RPL31 EIF4A3 RPL26 WDR75 SDAD1 RBM28 HEMK2 EXOSC4 UTP18 DKC1 CSNK2A1 CSNK2A2 RPP25 SENP3 PUM3 UTP14C RRP9 NVL NLE1 RPL36A ZNF622 RIOK1 HBS1L NOP16 RPL28 NGDN UTP14A RPL13 RPS19 DDX49 PPAN MRTO4 DNTTIP2 AAMP RRP12 RPP40 PWP2 RPL10L CCDC86 FAU EXOSC2 EXOSC5 RPL4 RPS23 PELO WDR36 RPL19 DIS3 BRIX1 PDCD11 RPS25 EXOSC7 RPS15A RPL30 NOC2L RPLP0 RPF2 CEBPZ XRN2 AATF CSNK2B RPL24 LSG1 NOC3L PINX1 RPS15 RPL23A RPS14 DDX31 CSNK1E AFG2A RPL39 MAK16 DHX37 RPL5 TEX10 NSA2 TSR1 PNO1 SBDS BYSL RPL27A DUSP12 RPS6 RRP8 RPS8 DDX18 ESF1 DCAF13 RPF1 EXOSC9 MPHOSPH6 RPS5 RPS29 RPL18 NOL10 MRM2 TSR3 RPL10 RPS16 ISG20L2 FTSJ3 RPL10A RPS26 RPL8 KRR1 RPS11 ABCE1 RPL22 EIF6 HSPA1B IMP3 ZNF593 DDX24 RPS27A EFL1 RPL32 TBL3 RPS3A RPP30 UTP4 EIF5B MTERF4 WDR18 FBL PWP1 RPS7 NOM1 USP16 NOP58 RPL7A NOL6 RPP14 MPHOSPH10 NKRF RPS27L DDX52 RPL29 RPL3 RPS18 MYBBP1A RPL9 DNAJC21 RPS28 LAS1L DHX15 EXOSC3 NOP2 EXOSC8 CINP RPL18A RPS21 RPL39L NHP2 RRP1 URB1 TRMT10C UTP20 UTP3 LRRC47 RPL15 PES1 RPSA SON RPS4Y1 RPL27 RPL22L1 RPL36 RPL37A C1D PA2G4 NOP10 GNL2 DDX55 RPL41 RBM34 THUMPD1 HSD17B10 HSPA1A LTV1 RPL13A RPL37 RPL35A PAK1 NSUN4 ILF2 DDX47 UTP11 RPP21 CSNK1D EXOSC1 TXNL4B RPL14 PELP1 GAR1 NOP56 DIMT1 RPS4X RPL3L RPS2 DDX21 RPL34 RPLP2 RPS12 RIOK2 UTP6 UBA52 RRP7A RRP36 SLX9 HEATR1 RPL23 EIF1AD NOP9 RPL36AL GNL3 RBM19 NOP14 EBNA1BP2 NAT10 TRMT112 RPS24 WDR3 UTP15 RPL11 ILF3 RPLP1 RSL24D1 RPS13 RPL7 LLPH ELAC2 RPL21 BMS1 RPS17 NOC4L URB2 SURF6 RPP38 NIP7 MDN1 RPL35 NOL7 RPL12 AIRIM KRI1 GTPBP4 RCL1 DDX5 RRP15 FCF1 METTL18 DDX51 DDX27 ABT1 UTP23 EXOSC6 NOL9 RPL26L1 TFB1M NMD3 TMA16 IMP4 NOL11 WDR46 PARN RPS10 RPL17 SNU13

Column: 41467_2025_55851_MOESM3_ESM.xlsx-Supplementary_Data_1-GeneSymbol
Genes (298): HEATR1 RPL38 ZNF593 RPL7 URB1 RPL14 DUSP12 RPL35 RPS24 RPL7A RRP15 EXOSC2 NVL GNL2 RPL37 RPF1 RPP14 RPS27 RPS6 GNL3 RPS25 LTV1 NMD3 NOP16 UTP15 IMP3 RPF2 PARN CSNK1D RPS15 WDR43 DDX54 NSUN4 RPL21 RPL3L SON WDR36 RPLP2 EIF1AD DDX27 RRP12 RPL37A RPLP1 AFG2A MAK16 RPL13A NOL7 PELP1 CSNK2A2 NOL12 EFL1 RPL22 UTP11 RRS1 BOP1 CINP RBM28 TSR3 DDX51 RPL35A RPS29 DDX5 RPL31 PAK1 RPL18A EXOSC7 UTP25 FTSJ3 RPS19 NOM1 CSNK2B DNTTIP2 NOL11 RBM34 THUMPD1 WDR12 NOP2 RPL39L NAT10 MRM3 DDX18 SURF6 RPS23 NKRF RPL6 RSL1D1 HEMK2 RPP25 DDX21 DDX47 NGDN TSR1 CSNK2A1 RPS16 RPL11 EMG1 RPS13 NOC4L PWP2 RPL36A RRP1 WDR75 PINX1 MRM1 RPL29 RPL5 EIF5B NOP53 URB2 RIOK3 RPL39 HSPA1A PDCD11 TRMT10C RPL41 NOB1 RPL19 XRN2 RPL24 TBL3 UTP18 SLX9 NOP56 DDX52 RPL26 PES1 AATF RRP36 MPHOSPH10 NIP7 RPL10A NOP58 USP16 RPL30 EXOSC6 RPLP0 RSL24D1 DDX49 WDR46 EXOSC8 RPS18 MDN1 NOP9 RPS27A NOL9 NUCLEOLIN RPS12 NOL10 RPL22L1 RPL32 DDX31 RPP40 SENP3 RPL34 TFB1M DKC1 RPS3A PA2G4 RPS8 RPL27A RPP21 ZNF622 EXOSC9 EXOSC1 MPHOSPH6 RPL4 RPL10 CMSS1 RPL12 RPL27 RRP8 SNU13 WDR3 DCAF13 NOP10 RPS11 EXOSC10 RPP30 METTL18 LAS1L GAR1 WDR18 HSPA1B PELO MRM2 RPS5 AAMP KRI1 RPS14 BMS1 UTP14C EXOSC4 UBA52 AIRIM RCL1 NOC2L RPL23A RPS17 EXOSC5 RBM19 DIMT1 RPL17 TRMT112 RPL28 RPL8 FAU GTPBP4 DHX37 RPL36AL RPL36 RPP38 RPS4X RPS21 CEBPZ TMA16 RPL10L BUD23 FBL RPS20 RPL18 UTP23 KRR1 NOL6 DNAJC21 RRP7A PWP1 RPS28 PNO1 CCDC86 BYSL PUM3 RPL9 DDX55 RRP9 EIF6 MTERF4 UTP4 ILF3 RPL3 NHP2 SBDS LLPH UTP6 NSA2 RPS4Y1 NLE1 RPS10 RPS9 UTP14A FCF1 RPL26L1 BRIX1 RIOK2 LSG1 PPAN EXOSC3 MRTO4 ISG20L2 RPS15A CSNK1E NOP14 RPS7 NOC3L UTP20 RPL23 ABT1 RPL15 SRFBP1 DDX24 WDR74 RPS2 LRRC47 RPS26 SDAD1 RIOK1 MYBBP1A C1D RPL13 ILF2 DDX10 TXNL4B TEX10 ABCE1 HSD17B10 DHX15 UTP3 RPS3 RPSA EBNA1BP2 ESF1 EIF4A3 FSAF1 IMP4 RPS27L HBS1L ERI1 DIS3 ELAC2

Column: 41467_2025_55851_MOESM5_ESM.xlsx-IgG-Gene_Symbol
Genes (978): POLR3A CDC23 RPS3A SRP72 DST NPM1 GLG1 RPLP0 CALR ITGAV MINDY3 RPS4X CP TRAM1 UAP1L1 KCNF1 AK9 RACGAP1 RPL11 MIB1 DUSP22 PHLDB1 CDK10 GAL A2M TTC3 CAV1 NEK9 SRSF11 KIFC2 FN3K STIM1 COL4A4 MRS2 ZC3HAV1 EIF1AX LGALS4 FAM133B CCDC92 RPL37A BRD3 DGKI RPS27A PLEC TP63 TMEM181 PPP1R26 MYH9 PDZD9 TRIR PHB2 RPS7 ESR2 H1-0 TTF2 PRDX1 LPIN3 HSPA5 PABIR3 GRIA2 C11orf98 RAVER1 PINLYP KIF21A SULT1C3 PIK3R2 TOPAZ1 ZFHX2 TSR1 APBA2 YWHAQ AHCYL2 OR52B6 TBCK RPL22 RPS18 BTD CAVIN3 PPFIA4 PCNX3 C2orf78 SLITRK5 EPN3 KDM2B DSP BAG2 SERBP1 SMCHD1 CASP14 PRKAR2A MATR3 GRID1 DIS3L SRRM1 MCM7 CAD ITPR2 RPL39 TPH1 ADAMTS16 DLG4 LRRC49 PROSER3 RPL18 SF1 COL14A1 RPL3 ABCC9 HNRNPM DSG1 GPR107 NUDT12 IL17B SLAIN2 SENP3 SI PRPF39 LSG1 ABCB5 KRT15 RIN3 MICAL3 NRIP3 RPS25 WIPF2 ECM2 HSPD1 CACNA1D DENND6A PTX3 CREBRF PTGER1 BLTP3A KIF5A FKBP10 LRRC18 BAIAP2L1 PLXNB1 SHC1 FAM222B SHB DZIP1 TMF1 KCNN4 ZNF280D RAD18 TRPM1 CXCR3 CCDC88A CASP5 FBXL14 NEXN RAI14 NPC1L1 SRSF4 PNPT1 RUVBL1 KRT10 VTI1A GPR101 BTBD3 USP33 CHD1 FAM53A REXO2 FAM181A RPAP1 CAPNS2 GFPT1 TET1 RPL26 WDHD1 SLF1 H2BC21 SLIT3 TANK SYNCRIP GIT2 MID1IP1 HELZ2 ATP5ME DEK DNAH14 PNISR ATP2B2 APOO DLG5 DACT2 DDX23 NLRP1 ABCF1 HMG20A SREK1IP1 KRT8 CCDC73 TNIK GAB3 PHETA1 BRPF1 ZBTB14 S100A8 KIF2C MAFB PAX9 GOLGA3 RPS13 ATP5F1C SAMM50 OCSTAMP LIMCH1 MYH15 KRT78 RRAD RUBCN BAX DTX3 NYAP1 ACVR1 RIMBP3C DHX57 IPO7 SOD1 IMMT RBM6 CCHCR1 RPS28 UBA52 KIF2B RPLP2 RPS8 SLC25A5 COL4A6 STRAP RPL17 COL6A5 CHRFAM7A RNF19B EML6 ELAC2 SCCPDH ZBED8L TTN SLC40A1 PRPF38B DUOX2 PPP1R14B EIF4A3 NUCLEOLIN NEMP1 ADAR PROB1 SRCAP R3HDM4 ST6GALNAC3 CHORDC1 PANK2 BLNK KPRP CCT3 SYNJ1 ALB SELENOP FCHO1 GLDC SHROOM3 ZCCHC17 RPL28 LAMA4 CTH TMEM141 RPL4 ZSWIM9 GEMIN2 CAPRIN1 PRP4K SMARCA5 NRXN3 RPS2 DEPDC5 U2AF1 DNAH6 TENT4B COPE ARHGEF2 AP3D1 ERICH3 GSS TRIM33 LMO7 TSGA10 HMGB1 WDR47 RBM27 COL10A1 DLD FGFR1OP2 SHKBP1 BRWD1 CSDE1 USP34 GSDMA EXOC5 UCKL1 ABCA7 RIC3 FOXI1 MDH1 RPS5 DENND4B DHX38 UNC79 DENND4A TCN2 SRPRB CDK1 DLST HYDIN APMAP TFRC DPPA4 OFD1 FAM227A BRD9 HSPA9 MAP3K20 ZNF765 MACF1 SLC6A15 PALM3 PDIA4 COL9A2 ARMC2 BTN3A1 TCOF1 RPS15A NSD1 GZMB MTCL1 DAOA EPM2A KLHL4 FAM234B PRSS3 SPATA31D1 PPIL4 RPS12 ISL2 MROH2A QTRT1 GDF10 AIFM1 SECISBP2 MLLT1 ARHGAP23 RPS14 AHNAK2 ATAD3A RPS27 CMPK1 PTPA HAS1 EIF2S1 DCAF13 RTEL1 PACSIN3 TEX2 HMGCLL1 ELOVL4 PTPN1 SEMG2 CENPB NOP14 GOLGA8A LAMB1 TXNRD1 MYPN CAVIN1 RPL37 RHOQ KCNQ5 KCTD3 CDH22 HNRNPA0 ALX1 PTPRQ TUBB DDX17 KRT5 PRRC2C STAG1 MYH3 HIVEP2 LATS2 MGST3 CARD6 VCL SRP14 ATP5PO MATK PDE7A ZNF558 FMNL3 STAT2 CHLSN EIF4G3 NECTIN2 RMND1 PABPC4 RPL23A HRC EIF2S2 GLIS3 SCOC ARHGEF28 ITGAX RPS11 ZNF367 MIA3 EPHA3 LRP4 QARS1 DMRTA2 POLR1F RPL38 CBLIF ACACA GRK7 PDGFRB DPY19L1 NOSTRIN ASH1L GPR179 CFAP74 ANXA2 OGDH BDP1 TOGARAM1 FTCD ANKRD40 ANKS3 FAT1 SEMA6B PUF60 KCNK5 H1-5 SPATA24 SRRM2 CBL SRPK3 KRT7 PSD3 RPL34 PRKCZ PCDH9 KRT77 KPNA2 SUB1 TP53 BCAS1 THRAP3 KDM1B TRNT1 RTN3 DYSF GOLGA2 FANCM CC2D2B SH3RF2 COL4A5 BASP1 RPS16 PKHD1 WDR37 BAZ1B XRN1 MARCKS RP9 PI15 SUSD3 PRSS1 NGF PTPN12 OSBPL2 TAS2R40 NEK11 SLC4A3 ACTB MAPKAP1 SUPT16H NOS1 IQCE PLD2 MATN3 RSRC1 SEC61B PPM1A PDSS2 GAA C1QTNF5 PARD3B CEP85 NINL CDC7 FAM131B HOXD10 ADCY8 ZNF324 POU6F1 MARCHF8 RHOV ZNF792 KARS1 LACTB2 AXDND1 NAT10 USP24 CCDC88B EIF5 EPRS1 OR6S1 TRAIP RPL6 PLIN4 KIAA1217 RAN ATP10A HNRNPC TAAR8 DCTN1 KCND2 RRP1 FHL2 MED7 DDX27 FAM120C SPATA21 ACADL LYPD3 MYH10 DYNC2H1 CLGN KHDRBS1 FBXO41 NSRP1 CDK12 WDR3 PRPSAP2 KIF16B ZKSCAN2 RPL36AL RIOX1 HES2 HNRNPA2B1 PSIP1 PARP1 ATP5F1B TEX101 HNRNPF HSP90AB1 KRT14 RYR3 OBSCN RNF20 CCDC125 TGFBR1 NLRP8 ASS1 IL19 EEF2 INTS4 EIF2S3 PCMT1 DYNC1H1 AMBP LRRC59 ADAM17 SPTLC3 SERPINB12 CAV2 CBX4 KLK11 GCNT1 HSPA1A RPL35A SPAG16 TTLL8 MRPL40 USP54 PRKG1 UGCG RPS9 RPS6 ARGLU1 DDX46 LRRC28 ALG13 GEMIN4 RPS10 MAMLD1 PHF3 ATXN10 STX16 MAGI1 NOL12 MCM3AP EHMT1 RPL24 ZNF785 EEF1A2 CEP290 RPL30 KRT1 SDAD1 ADAMTS20 GCM1 NSUN5 TASOR2 SH3KBP1 LRPPRC GNAT3 GPATCH4 FUS CAMSAP1 VAT1 RRAGD CYC1 H2AC20 SORCS3 EPN2 NUP205 FRG1 ST18 SEC14L3 SPATA13 RSPRY1 APPL1 INO80 PLCD3 NAA16 CFB PTBP1 INCENP KIF1B FAM217B TENM1 COA6 FAM237A MTA2 DDX5 DUSP2 IGLL5 CUL5 JUP U2SURP MYOZ3 TUBGCP3 SCYL2 PNKP SNX13 PEG10 FAF1 PDE1C TAL1 CIMIP5 RBM25 GPT2 CAPN15 NOLC1 CPSF6 HERC1 MROH1 PRKDC RPL13 RB1 TUBB4B KRT80 CHMP4A TRMT10A RPL19 BUB3 CCDC137 SPTBN4 GEMIN5 SNX4 RPL10A H1-10 CHCHD3 KYNU PGAM5 RPL27A GIMAP5 ZBTB47 PLOD2 LRRC7 MTMR2 GBP3 RPS17 GTF2I C16orf96 TWIST1 KIN AVEN RIPK3 EEPD1 HNRNPU SAMD13 SRP68 ZNF585B SSRP1 AURKA RPS20 TIGD1 HRNR LRRFIP1 LUC7L2 MPRIP PCNT DALRD3 MYNN DDX21 KRT2 ERCC6L2 TAS2R7 TUFM OGA KRT17 BMPR2 FAM32A TBX18 RPL13A RTRAF IL2RG CTBP2 EIF5B CEP131 STRN HNF1B ABHD6 APOD SUPT20H POTEB2 HOMER1 KIAA0825 ACTRT3 CPAP ZFP36 NACC1 DHFR FNIP2 H1-3 ARHGAP45 CMAS ZNF81 TNFAIP3 PDIA3 RB1CC1 PARD3 HSPA4 RPL36 SATL1 NKAPD1 PIK3C3 WNK1 ZNF763 TIAM1 THEMIS TMCC2 FHIP2A AADAT VPS13D STARD5 TAF2 TARDBP DNAI4 MVP SNRNP200 NT5C1A GUCY1A2 RAB10 CCDC110 ATP1A2 DIAPH1 DDX41 CDYL PES1 MTHFD1L PIBF1 DZIP1L ADPGK KRT18 NUFIP2 NPDC1 RPL7A MYLIP DUS2 RABEP2 PTPRJ SFPQ LDHB VPS13C RPL32 LLPH RPL35 CAMLG CRMP1 NBPF11 PLPPR5 RNF166 AIMP2 PLCB4 SNRPD3 CDK5RAP2 ANXA4 APC WDR33 G3BP2 INO80B LRRC45 SNX27 TLN1 GALNT2 CREG2 NEK2 GPC1 MAP1S TMCO1 MRPS14 CUL1 USH1G CEP72 AASDHPPT DCD RPL23 ESR1 ARCN1 ERBB3 CCDC196 PPA1 KIF5B HNRNPH1 C5 SSUH2 EEF1G METTL25B UHRF1 AP2M1 POLG DSTYK TRRAP ARGFX CDK11A ERC1 FLNC SBK2 CADPS2 GPR158 DDX3X CWC25 DNM1 CAMTA2 TGFBI RANGAP1 PCOLCE PLEKHH2 SHISA7 GRIN2B RCC2 TSPYL2 STAT6 ARL6IP4 ASIC5 SPTA1 H3-4 ACVR2B TEPSIN LMNA ITGAM ITSN1 MMP2 PHLDB3 SQSTM1 ALOX12B DHX8 SHMT1 SEC13 PKM DCC KCTD20 TOPORS RPL31 KRT9 ARLN FLNA PSMC2 LTB4R2 TERB1 RFPL2 FLG2 PDZD7 YY2 OSBP2 FCHSD2 ZNF593 MMP14 CPAMD8 MRPL48 SMG6 RASIP1 ACTN2 DNAH2 AHNAK TRIM21 POLR1G LSM14A FAT2 VPS53 HEYL MAP3K1 TMEM39B SCML2 IMPG2 HNRNPL CD109 B4GALNT4 DDX1 HNRNPK LAMB3 TP53BP1 TRIOBP NOC3L EPS8L2 HGS RGL1 RIOK1 LRCH2 COL11A2 PRKAR1A CAPN7 NOBOX SART1 KIAA1328 VIM PRMT5 KIF4B TOP1 LCP1 NAV3 ANKRD13D DDX20 ANGPT2 POGLUT2 DNAH5 GPR37 EIF4E2 CKAP4 COPA CD1A U2AF2 LCA5L HNRNPH3 GRK2 MAP7D2 TNK2 TIGD2 KRT32 SLC10A1 UBAP2L FAR2 GCM2 BMP3 MAMDC4 RPS19 FBXL15 SF3B2 RPL7 CANT1 EP400 ZNF184

Column: 41467_2025_55851_MOESM5_ESM.xlsx-IgG-Ensembl_Gene_ID
Genes (831): TRIR HAS1 NAV3 GRIN2B IQCE KCNF1 SREK1IP1 NGF GLG1 SEC13 PTBP1 RPL18 SPATA31D1 TRNT1 STX16 WDR3 HNRNPH3 USH1G RPL30 MRPS14 KRT18 POLR1G GIMAP5 RPAP1 PDZD7 TUFM DNAH5 TPH1 TSGA10 CMAS PPFIA4 TASOR2 PTGER1 KRT14 ZNF792 DDX21 PCDH9 LSG1 FAF1 RPL9 RPS28 RSPRY1 POLR1F LACTB2 XRN1 ARGLU1 PCNX3 PRPF39 ITSN1 HSPA5 WDR33 KPRP SI GEMIN5 EIF1AX SRP72 SHC1 COL6A5 HGS EPN2 STRN PDIA4 MMP2 NOSTRIN CRMP1 DLG4 RPS12 BAX MDH1 KRT7 PDSS2 INTS4 SNX27 USP34 ADAMTS20 RPS27 GPR107 OR6S1 DUS2 POLR3A CARD6 FAR2 ZNF785 ITGAM GALNT2 TLN1 ATAD3A KARS1 ABCB5 PACSIN3 MTA2 RB1CC1 IMMT ZNF763 HRC PRMT5 ARHGEF2 ERICH3 EIF4G3 CPAP APOD APPL1 ADAMTS16 ZNF367 MIB1 TP53BP1 AASDHPPT AVEN RPL28 C11orf98 TENM1 H1-5 HNRNPK AIMP2 PRKG1 SLAIN2 CHLSN ZNF280D TRRAP EIF2S2 BUB3 SEC61B BTN3A1 ATP10A PHF3 CAV1 MCM7 CASP14 GRK2 COL4A5 TTLL8 DMRTA2 KIF16B TENT4B RPL32 FAM234B PHB2 LDHB MED7 DST RPL24 MROH2A CAPN7 KRT78 LCP1 SPATA21 GLIS3 EHMT1 KRT17 RPL6 SRSF4 QTRT1 NOP14 GCNT1 ZBTB47 FCHSD2 DUOX2 PLD2 KIN HSPA9 DDX5 DENND4B AHCYL2 FMNL3 VPS13D SEMG2 SMCHD1 AIFM1 OBSCN DCAF13 SHROOM3 DPPA4 NUP205 RPLP2 RPS14 DYNC2H1 GNAT3 SRP14 LRP4 TOGARAM1 KRT80 PLCB4 CAMSAP1 ATP2B2 PPP1R14B TIGD2 INO80B HOXD10 RPL23A PARD3 POGLUT2 GOLGA3 NT5C1A IL17B RACGAP1 FN3K RPL27A NPM1 EPRS1 SRCAP ERC1 YWHAQ RPLP0 PLIN4 MVP PTPA MYH15 KIF5A AHNAK2 RPS2 PHLDB3 DIAPH1 PNISR MYOZ3 RABEP2 R3HDM4 VIM DLD RPL35A DENND6A TGFBR1 SQSTM1 LATS2 SRRM1 TOPORS ZNF81 RPL26 SUPT20H C1QTNF5 C16orf96 EPS8L2 KPNA2 C5 PTPRJ SEC14L3 PES1 LLPH CIMIP5 FLG2 CPSF6 LAMB1 CDC23 HNRNPU EXOC5 NECTIN2 H2AC20 KYNU PSMC2 RNF20 KRT9 CUL5 C2orf78 KDM2B GLDC GUCY1A2 CAVIN3 DDX41 NOL12 FKBP10 CHRFAM7A PRKDC GBP3 MPRIP ARHGAP45 CEP85 RANGAP1 LRCH2 TP63 FCHO1 RPL13A ATP5F1B EIF2S1 ITGAV PDE1C PANK2 RIC3 SLC10A1 DSG1 THRAP3 TRAM1 GEMIN4 HNRNPM PIBF1 USP54 PKM DCTN1 AK9 SHISA7 ATP5PO FAM120C FHIP2A SERPINB12 FOXI1 SOD1 OSBP2 NUFIP2 SORCS3 PPA1 NLRP8 EEF1G PCOLCE SLF1 MAP1S ZFHX2 ANKRD40 RBM6 ATP1A2 TBCK DHX57 DSTYK GRK7 ACTN2 RTEL1 CKAP4 DDX46 COL10A1 NKAPD1 TTF2 AMBP EEF2 PRKAR1A CC2D2B ACTRT3 NEMP1 ASIC5 PNKP KIF5B SDAD1 RPL39 EIF4A3 LRRC28 BMP3 EIF2S3 CCDC88B SUB1 CYC1 EIF5B SH3KBP1 CHCHD3 ESR1 CP NSRP1 GEMIN2 ERBB3 OFD1 DGKI DCD COL9A2 SSRP1 TP53 IL2RG BAIAP2L1 SCCPDH PRDX1 CFAP74 CDK11A GAL SPTBN4 TAF2 UBA52 GCM1 KCNK5 RYR3 USP33 PTPN1 CD1A NINL TRPM1 LRPPRC NOS1 DCC PARD3B NOLC1 TMCC2 PROSER3 MAMDC4 QARS1 ATXN10 GZMB ACADL RIN3 HMG20A GPC1 AP2M1 SNX4 RPS15A LMO7 RPL37A PDGFRB RTRAF NSD1 RPL19 HERC1 NBPF11 PRPF38B UHRF1 IL19 RPL13 TRAIP ABCA7 PIK3C3 VCL WNK1 KRT10 DLST S100A8 SPATA13 UGCG GSDMA RIMBP3C TEX101 LMNA GPR158 ASS1 SF1 H2BC21 DSP KCNN4 CHD1 NRXN3 KHDRBS1 RRP1 ELOVL4 ABHD6 ZSWIM9 RAN PLCD3 FBXO41 PIK3R2 SUPT16H ZNF765 SAMM50 PAX9 CADPS2 HSP90AB1 RHOV SH3RF2 MYPN RPL3 CUL1 CPAMD8 ARMC2 ESR2 AHNAK FAT2 GPR37 COL4A4 CTH ADAR MLLT1 PHETA1 FTCD SATL1 RPS16 RPL23 SNX13 SF3B2 HNRNPF RP9 WIPF2 HELZ2 SLC6A15 CCDC88A PTX3 ALB SNRPD3 JUP NOBOX EEPD1 ZNF585B TFRC CAMLG MTHFD1L EIF5 FBXL15 RUBCN U2AF2 ERCC6L2 BTD RPL22 CBLIF PEG10 DHFR MYH3 PHLDB1 DUSP2 FANCM ZBED8L SAMD13 OGA GDF10 RPL36AL STIM1 LRRC45 CCDC91 PARP1 LRRC18 SCML2 FAM53A LCA5L HMGB1 PTPN12 NOC3L TANK PPP1R26 NRIP3 RIOX1 SRSF11 RPL4 VPS13C KIFC2 LUC7L2 BRWD1 ANKS3 PLEKHH2 DDX1 DACT2 ALOX12B IMPG2 H1-10 DAOA TCN2 HMGCLL1 DNAH2 RPS10 RRAD ZNF593 SRP68 SYNJ1 FLNC DALRD3 ANXA2 LPIN3 FUS OSBPL2 TEX2 DYSF DNAI4 FAT1 ZFP36 EPN3 NPDC1 H1-3 SLIT3 SLC4A3 RPS19 FBXL14 HRNR RBM27 RPS4X HEYL RPS11 CEP72 DNAH6 ACTB RB1 SYNCRIP BASP1 GOLGA8A KIAA1217 CBL TAAR8 KRT1 MAP7D2 NACC1 TSPYL2 HNRNPA2B1 GIT2 ALX1 SHKBP1 FLNA U2AF1 CDK1 INCENP GTF2I MID1IP1 ITPR2 LIMCH1 TGFBI RPS3A TSR1 LAMA4 CASP5 SRPRB TMEM39B SHB CDK5RAP2 CCDC137 SBK2 NEK2 MROH1 CSDE1 RPL35 TOPAZ1 OCSTAMP POTEB2 AADAT DHX38 BLTP3A RPS7 KCTD20 AP3D1 MRPL48 FAM227A BRD3 NPC1L1 ITGAX RFPL2 BAZ1B PPIL4 STRAP TMEM141 RASIP1 FAM217B VAT1 KIF2B ZKSCAN2 PNPT1 ALG13 RPL34 NUCLEOLIN CCDC73 TRIM33 ELAC2 SULT1C3 TET1 TUBB4B TUBGCP3 KDM1B FNIP2 SART1 RAI14 TRIM21 G3BP2 PINLYP FAM222B TMEM181 TERB1 KRT8 KIF4B PCNT NAA16 KCTD3 SMARCA5 CANT1 PROB1 CCDC196 ZCCHC17 NUDT12 GSS TMF1 RPS6 H1-0 MRPL40 TAS2R40 TRMT10A NSUN5 DDX23 HSPA4 RIOK1 HSPD1 RPS5 HIVEP2 CDH22 KCND2 RPL11 IGLL5 RHOQ MGST3 COL4A6 DIS3L CD109 USP24 MRS2 CDK12 MATN3 CAPNS2 CDC7 ZNF558 DZIP1L ZNF184 RAB10 FAM237A MMP14 TTN PCMT1 POLG GRID1 DZIP1 KRT32 APMAP MAPKAP1 CMPK1 PRRC2C ANXA4 U2SURP LRRC59 SRRM2 TBX18 RPS27A INO80 MYH10 RPL7 SRPK3 LYPD3 EPM2A CCDC110 KIF2C RPL31 PDIA3 EML6 WDR47 GPR101 KRT2 BLNK KCNQ5 NLRP1 COL14A1 SMG6 OR52B6 KRT77 MAP3K1 GAA PLEC ANGPT2 SEMA6B WDR37 LAMB3 ST18 DENND4A RPL36 CALR ACVR1 RPS8 ZBTB14 ATP5ME BRPF1 SPTLC3 SECISBP2 YY2 HNRNPA0 RPL17 SENP3 PKHD1 KLHL4 APC RPS20 ARGFX RPL37 MICAL3 RPS13 CEP131 LTB4R2 SELENOP NEK9 STARD5 KIAA0825 ADCY8 TXNRD1 LRRFIP1 DUSP22 RAD18 TNK2 ISL2 DDX20 MCM3AP MIA3 SLC25A5 DPY19L1 TIGD1 CEP290 KIAA1328 GCM2 SLC40A1 PI15 PRKAR2A DDX3X NAT10 IPO7 FAM131B CLGN PLOD2 GOLGA2 ARHGEF28 DHX8 TNFAIP3 DYNC1H1 BMPR2 TIAM1 TWIST1 TOP1 TCOF1 CAD COPA ZNF324 CENPB KRT15 STAG1 A2M ARCN1 OGDH RGL1 ASH1L PRP4K MACF1 DEK RPL10A PSD3 MARCKS KRT5 ECM2 SPTA1 CAMTA2 SLITRK5 PLPPR5 KIF21A MAFB B4GALNT4 EPHA3 PRSS3 CREG2 EIF4E2 RMND1 TTC3 ST6GALNAC3 RPL38 MATR3 WDHD1 SCYL2 BAG2 EEF1A2

Column: 41467_2025_55851_MOESM5_ESM.xlsx-IP_DCAF13-Gene_Symbol
Genes (1292): STOX1 NXNL2 PHC3 ALPL PHKA1 ZNF404 BMP5 DBH TBX18 DNAH8 TET1 DYNC1H1 NKD2 ARHGAP26 GPATCH8 SLC9D1 DDX54 AHCTF1 RPL5 TOPORS DDR1 CCDC196 RPL23A SNX27 COPA MOV10 TUFM OR4C46 AIMP1 CDC42BPA SDAD1 MTMR3 NUP210 MCRS1 INO80B SLC25A38 LAP3 UBR5 ANK2 GLG1 OSBPL2 RRP1 TMA16 PISD AFG3L2 LIG1 TRIM56 TMCC2 PPM1B ABCF1 ZNF593 RAB13 NLRP8 SCOC TERB1 NUDT12 MRPL11 RTCB SMC4 TUBA1B FBL PARD3 MFSD1 STAT3 SSNA1 KARS1 BASP1 HIVEP2 HSPD1 INTS3 ABI3 RPS27 HSDL2 CKAP4 PGK1 ESF1 CBX4 PLPPR3 MARF1 FAM170B PITPNM1 SHOX2 HSPA9 ESCO1 HBD RPL23 HSPA1A G3BP2 A2M HHEX GPRIN1 TGFB2 RMP64 ACACA NUDCD1 HNRNPAB MYRF TSR1 PURB XRCC5 KRT6B LIMCH1 MYBPC3 MAGED2 PARP9 RPL31 TEX10 BMX RAB11FIP2 CUL1 PHF7 DPP8 DDX20 CRMP1 MYO7A SORCS3 CFB RALY GSTP1 CTNND1 RPL39 NREP RANBP2 RPL36A FLG2 BCL9 INSRR SALL2 CASK USP35 OSBPL9 RPL10A SYNE2 RBBP6 MFSD2A C19orf53 TUBB DNAH14 CBARP RAB3GAP2 CSPP1 GOLGA3 EVC ETFA SETX DNAH5 DIDO1 REEP1 LONP1 RYR3 PPA1 NSF RYR1 KRT78 OMD MYO5C MYO9B NSD2 ZNF185 RASAL2 AKAP6 HOXD13 UBR4 DST DNAAF3 SPAG9 MRPS14 C2orf78 RRP12 TBC1D23 ARGLU1 OTX1 MAPK9 DIS3 RTP5 TEX2 NAA16 RPL3 OTUD7A TRHDE EIF2S3 ZNF302 FNBP1L SMARCA1 RCN1 PSMC1 RBM41 ZNF385A RPS13 RUFY3 COL4A3 MRPS22 NOL12 SDK1 RPS5 RPL4 ATAD3A FN3K LMNA CD44 GOLGA7B EFCAB5 NOL8 ASS1 AIFM1 CDC5L ABCD2 EXOC7 RAPGEF6 SNRPD3 KPNB1 ARPC5L MROH1 EGFLAM LATS2 WDR47 UBN1 RIMBP3C CCT8 SRP72 SASS6 LAMA2 TJP1 SCRT1 IDH2 MYO1C MACF1 HRNR LRRC53 RNF149 MYL6 DNAAF11 ELOA KIF14 SLK MYBPC2 TCOF1 MSLN NCAM1 SRSF6 LMAN1 KNDC1 HMGB1 SCP2 KLK11 CAPS RUVBL1 TRIM10 ASXL2 ZRANB2 SLF2 BLTP3B MFAP2 TEX35 ERCC6 RPL7A DYRK2 PHYHD1 COL6A6 COL22A1 RPLP0 IVL MAP7D2 TMCO1 RNF2 DNAH12 EOGT IL1R2 LTF EIF4G1 BCL9L PPAN PLEC KRT10 SLC25A32 NMI PHACTR4 RHOG NSD1 FRY VEGFA MNX1 KDM5A H1-0 FOXK2 DYNC2H1 SEC61B SEL1L3 CPNE8 POLR2H JCAD ALPG CFAP46 USP47 WDR49 SLX9 DYSF PROB1 UNC45B PPP2R2A ATXN10 PI16 FLNB MYH3 MATR3 PLIN4 CCT5 RPL21 TPX2 AP2M1 MYH1 H1-1 LRRFIP1 NOP16 ATP1A3 COL5A1 CUL4A NOP14 GPR20 MRPL46 SAC3D1 CYC1 RALA RUNDC1 EMD H1-2 EPRS1 COL12A1 LZTS3 RAP2C NEK1 DMD SPINK5 CCT7 ALAS1 MPRIP ADSS1 MFN2 CDH22 CCDC82 GUCY1A2 IMPA2 SLC25A5 ZNF638 CAPRIN1 USP16 TRIOBP VTN FLNA TCN2 TUBA4A RPS9 CCDC171 RING1 GTPBP10 S100PBP TTR DLGAP4 CTDSPL ZGRF1 STAT6 TMEM176B S100A4 AMOT STC2 PRRC2A ADAR UBD RBM6 XPO1 TRIM55 ZNF467 PLEKHH3 HDAC6 DARS1 USP7 HP RSPRY1 FAM32A TMEM163 RAC3 TEX9 AP2S1 PACSIN3 MAPK8IP3 THAP4 NCKAP5 EEF1A1 FBXO41 HSD17B10 PPFIBP1 EIF4A1 ZCCHC17 PHLDB1 SRSF3 PRMT5 UCK2 ATAD2 SLIT1 PSD4 ERCC3 TMEFF1 ROCK2 PABIR3 PRPF19 RCC2 SLC6A16 RPL18 TIMM8A CDK11A RPL18A RBIS EIF2AK4 VILL GPRASP1 RPS23 ELOA2 FILIP1L TASOR2 DDX17 RBM14 PCBP4 RPS11 APEX2 NOP2 WHR1 LPCAT2 LCORL PDIA3 TRIP4 SYCE3 TCF4 NSUN3 EEF2 FGFR1 PLEKHA6 RAB3IL1 FRG1 ZNF792 GTF2H2 ABCF2 ITPR3 REEP6 ALDOC KIF4A PIK3CD KIAA1328 NOLC1 ATP1A1 TIPARP NFXL1 ITGB8 CMPK1 ZFP64 BRCA1 COL24A1 NSUN2 ALYREF GRIN3B RPS25 PES1 ZC3HAV1 DNAH11 NR2F6 PIAS3 APC SUGT1 DVL1 RPL24 CRLF3 RYBP ANKRD13D CLCN3 TGFBI STX16 OAS3 CPD C19orf18 PTBP1 ANLN DDX42 EIF2S2 TOX3 HSPB1 ITIH4 DUSP10 NEMF ARFGAP1 KPNA1 NLRC4 KMT2A APBA2 ITPR1 RALBP1 MYLK2 NADK RPS3A H1-3 KRT77 KMT2D PARP15 MYO1E SPATA20 ANXA2 SQSTM1 NEURL4 CAP2 UBE2C HNRNPF RPL7 FUS PI15 FEZF1 DCAF13 ABCE1 PCDH12 STUB1 VIM EDC4 ENOSF1 CIMAP3 RFC1 CCDC88A MAP7 KLC3 RPL32 CAP1 PRKCQ QRICH2 MYO1B SART1 RPL11 ATP2A2 ICA1L DDX21 KRT17 ZBTB32 MTMR4 ALK YWHAG MGST3 MYL12B STAU2 EARS2 CNNM1 RAD54L2 ST6GALNAC3 LIFR MYH13 PCNT CORT CEP290 RAN ARHGAP40 AHNAK EEF1G FPGT NAT10 C20orf173 POLR1A SSX1 SYNE1 CRACDL UFL1 PRRC2C POTEF STIM2 YWHAB CHMP4A POP1 MAP4 KIF24 REL HTRA1 ZNF560 MYBBP1A DNM2 SMC1A HYDIN RAD51AP2 H1-10 APOF TLN1 ADAM20 ZNF598 NUP153 AKAP13 SSC5D PRSS1 COLGALT1 EIF3B SRPK3 IFT25 CCDC73 PPP1R3F TBL2 CDC42BPG MAT2A SLC23A2 FTCD UBAP2L H1-5 MYO7B DSC1 RBMX2 LSG1 PLCH1 GSDMA MAEA TFIP11 ZBTB40 RAF1 KCNC4 DGAT2 SRPK1 KIR2DL4 DNAJC21 NGF RPL19 C11orf98 CD2AP RPS16 DNAH6 EXOSC10 PALS2 OPRM1 TES ABCC12 ELP4 RWDD4 PTPRQ MYH10 RPS2 ERP44 POLQ PTPRR DDX24 PLXNB2 SREK1IP1 ASCC3 CAVIN3 KCNT2 JAML TSPEAR TANK RPL38 KPRP PKDREJ CAPN6 PRSS3 SCN7A TXNRD1 IQSEC3 AKAIN1 PARN GTF2I AK9 COL8A2 NONO HNRNPK RLN3 ASPM RPL22 NUGGC CHCHD3 SOCS1 PHB2 RAB10 GSTM3 EHD3 DOK3 RPL36 TRIM25 PRDM1 HNRNPCL1 NTRK1 DDX46 BEND3 HNRNPLL CLINT1 GRIA4 TTF2 PRP4K HERC2 DTHD1 CLIC1 OBSL1 RPS15A RPN1 RPS6 SOD1 RNASEH2A SLC44A3 U2AF1 CCDC13 GPCPD1 SPATA2L HOPX OSBP2 EXOSC4 PARP1 UPF1 TMEM40 SRRM2 DDX1 IRX4 P4HB IGLL5 SRPRA RBM11 CCN1 ELAC2 CRB1 LTV1 TTLL8 ATXN2 DHX9 FGF11 CASP8 RPL35A JAK3 CD302 PRC1 HTT CACNB2 RLBP1 SPOUT1 JAKMIP1 ANKHD1 RIPK3 TMPRSS4 ENDOU KNL1 TTN RTN3 ACOT9 CAPZB DDX56 KIF27 LLPH PNRC2 TP53BP1 DHX15 NEIL2 GTF3C5 KRT14 ZBTB7B UQCRC2 ZFP69 VCPKMT PSMD3 CCDC137 PUF60 AURKA CHLSN ATP4A TDRD12 LUC7L PAPOLA FLII SYTL2 ALB SPDYE3 ATP5PO FXR1 DCTN6 MRPL48 CHRNB4 HSPH1 SACK1H GFPT1 RCSD1 HM13 TTBK2 LUZP1 C10orf71 RASSF9 KIF5A CFL1 PTPN2 RPL17 P3H1 SF3B2 HSPA5 ASB6 NT5E VAT1 EIF2S1 IKZF2 H2AC20 ZC3H7A ADAM23 PIK3CB CAMTA2 TMX4 PDCL ZSCAN18 PRKCA CTBP2 SEPTIN9 KIFC3 TSGA10IP SUB1 PSMB6 STK35 CLCF1 AMBP RPL37A PARPBP ZBTB11 METAP2 RPS19 TRIM35 G3BP1 SH2D3C TIGD7 C14orf93 MYOZ3 SNRPA ACSL4 PUM3 PCBP1 ATOSA RPS27A PCDHB14 MYO9A MAPKAPK2 ZER1 CCPG1 PREX1 RPL27A SLC25A29 STRAP FAM133B TEX15 CAD INCENP MISP3 SYNCRIP ZNF197 EPB41L5 PLCL2 HEYL PARP14 NSRP1 KRT8 SGO2 KIF21A PTK6 FEN1 BMP15 CAPN5 BCAS1 DCX HEATR5B DSP RPL30 HNRNPA2B1 MUC16 LIN52 PTDSS1 RELB EIF4E2 NDUFAF1 SMAP2 DHX36 SKP1 MRTO4 CDK5RAP3 RFC4 SRFBP1 SATB1 GNB3 MBNL2 ZZEF1 ASB1 TBCD RPL26 ARHGEF40 SACK1G PALM2AKAP2 ERCC2 SRP68 CCDC146 RPL36AL CCT6A ZNF326 TNRC6B MYH15 PTPN9 TRAM1 SRPRB LVRN GRK2 PRDX1 LRRC28 YIPF3 FMR1 SFPQ TRIAP1 CDK5RAP2 GRK4 SETD3 ATP5F1C ARHGEF2 LRRC18 SHISA6 GNAI2 PTPN12 PRDM11 COL18A1 CEP170 IFT57 HADHA PLOD3 NUP188 XRCC6 EGFR ALPK1 TNNC2 SLC22A4 NUDT21 MYO18A RPS14 GPR22 GMPS LRRC1 SSR3 KIAA1210 PRR14L ZW10 SLC25A3 ABHD11 RPS4X UGGT1 BDP1 MAGEB18 JUP COL4A4 MROH6 GBP1 LGALS9C CPT1A SNRNP200 NPIPB13 ZKSCAN2 COL3A1 RBM25 PRAMEF20 SMC3 UGT2B17 IL6 WWOX KIF2B KPNA2 RPL37 IMMT FMO4 COL11A2 KRT85 TARDBP PRKDC RPS17 ZNF592 PDZD8 RACGAP1 RARS1 CAVIN1 PKD2 FSD1L DPY19L4 LRRC59 RPS18 COL4A6 TNIK DDX5 ERBB3 EPS15 GRN DMXL1 DSC3 NAV1 PIK3R2 RPS8 GOLGA2 CYP3A4 DRC12 U2AF2 RPL28 ADGB NUDT14 NFYC ELAVL1 SIGLEC1 THOC3 PRR19 FOXN1 BRIX1 RP9 SENP6 EIF3J KIF23 ITIH3 USPL1 RPL35 MICU1 BRD9 ARMC2 C16orf96 SUN5 CCT4 DIS3L BUB3 MAPKAP1 MRPS7 TTLL5 SRRM1 CPLANE1 NIPBL LSM5 RPS7 SECISBP2 GSS NPM1 IQGAP1 DCD GPAM PHAX PATL1 SOS2 BST2 RPL34 DNAJC6 SART3 PNPT1 KMT2C ATG5 LUC7L2 COL13A1 ZBTB26 PGAM5 DTX3L PLB1 SLC30A8 CREB5 LGALS9 NTRK3 RPL14 TESK2 ZNF184 COL4A2 SERBP1 OBSCN ACAA2 GPR155 GLRA2 SND1 RBM28 PNMA8A LIAT1 RPL8 PDZK1 CNBD2 PLOD1 PLEKHM1 FANCM NOM1 CBX8 NUFIP2 DDX27 NKAPD1 TRPM1 CCDC124 INHBC PCMT1 NHSL1 HCRT RPL13 NAPEPLD RAB18 ANKS1A SLC25A1 DLG5 RPL26L1 ABCA7 RMND5B HSP90B1 TXNRD2 LRPPRC ATG2A RPL6 FAM120A KIAA1671 PRPS1 WDR17 SCAP NKX6-2 HADHB PHF20L1 PELP1 POLR1G RPS28 SNX13 KCNH1 UBA52 SYTL1 PNO1 TOGARAM1 TJP2 HIF1AN TUBD1 CEP85 SRP14 ZNF277 EBNA1BP2 RPS10 PARP8 NUP205 SYCE1L MYH9 COPB1 PKM DDX55 KRT18 SUSD3 STAG1 ACAT2 ANKRD13C HCAR2 RPL13A SSH2 KIF1B MORF4L2 TUBB4B EIF4B HLA-A RFC2 RAI14 CXCR5 RPS12 ARHGEF17 FAXDC2 AGPS FTSJ3 SPATC1L PLA2G2D QDPR FLNC ATXN2L TAC3 OSBPL6 ELP3 SLITRK5 RBM33 DRG1 CTTN HSP90AA1 SIPA1L3 CDC45 PEX12 NAF1 PACRGL PTPRF CCT3 ZSWIM2 AP2A1 HEATR4 RPLP2 MFAP1 ATP5MG SYCP2 SH3KBP1 LRRIQ1 NEB DDX49 LARP1 SCAF11 SRPX2 ZNF213 CASZ1 NUCLEOLIN KHDRBS3 PARVG REV1 RPS20 LTB4R2 HNRNPUL1 PPRC1 EIF5B HNRNPU IGF2BP3 CWF19L2 EIF2AK2 STC1 GNL3 DPP6 CAPN9 HCLS1 KRT15 TMF1 KRT2 DBNL FAF1 ZNF735 COL27A1 ACVR2B UBAC2 MCC PRDM16 KIF2C DNAI4 PHYKPL KRT1 DGKH KLF2 SETBP1 SPIRE1 SLC43A2 ABL2 ACTB AQR PDE3B PDZD9 NALF1 LYPLAL1 KHSRP MAP1A MIS18BP1 TOP1 CAPZA1 PFKFB2 AKAP8 MFHAS1 SYT16 APOO YWHAQ TIMELESS SRPK2 BAZ1A COL6A3 RABEP1 S100A9 MYOT TUT7 SLC10A1 PFKL RTEL1 RIN2 TNFAIP3 ACTL7B ATP5F1B AHNAK2 TUBB1 TREH SNED1 KRT7 PWWP3B HSP90AB1 BAG2 KRT9 EIF4A3 ALKBH6 MED7 CDK1 YBX1 FXR2 IFI35 UGDH PAX9 OPHN1 COL11A1 DDX50 AFF4 TRIP11 KRT5 PER3 PPIL4 PABPC4 PDE4D GRAMD2B CLYBL ESPL1 HNRNPM DDX3X IL6ST RUVBL2 CATSPER3 TCP1 DIO2 PDLIM2 CPS1 HNRNPH1
